Paper: PMC8415939
Source: Rummagene, which extracts columns of genes from supplementary tables. Genes are given as human symbols even where the study used another organism, and not in the table's order.

Column: medi-100-e27130-s001.xls-Table_S1-Table_S1_List_of_Genes_in_the_150_NGS_Panel
Caption: Supplemental Digital Content
Genes (15): MYCN, PTCH1, SMARCA4, MAP3K1, CDKN2A, RIT1, NTRK1, CBL, ACVR2A, EGFR, FAT1, GLI3, ATR, JAK3, TGFBR2

Column: medi-100-e27130-s001.xls-Table_S1-Unnamed_1
Caption: Supplemental Digital Content
Genes (15): CHEK1, TP53, FBXW7, CCND1, GNA11, PTEN, NF1, NTRK2, MCL1, AKT1, RNF43, EP300, AXIN1, KDR, SMO

Column: medi-100-e27130-s001.xls-Table_S1-Unnamed_2
Caption: Supplemental Digital Content
Genes (15): CCND2, PTK2, FGF19, MET, TPMT, ROS1, BARD1, SOX2, EPHB1, NFE2L2, AKT2, NTRK3, KEAP1, CHEK2, GNAQ

Column: medi-100-e27130-s001.xls-Table_S1-Unnamed_3
Caption: Supplemental Digital Content
Genes (15): SPEN, ALK, PALB2, NKX2-1, MLH1, BCL2L11, FGFR1, KIT, CCNE1, GNAS, PTPN11, CREBBP, RUNX1T1, ERBB2, TSC1

Column: medi-100-e27130-s001.xls-Table_S1-Unnamed_4
Caption: Supplemental Digital Content
Genes (15): TSC2, NOTCH1, MRE11, CD274, SETD2, KMT2A, SPTA1, FGFR2, PDCD1LG2, HNF1A, CRKL, ERBB3, APC, RAD50, BIRC5

Column: medi-100-e27130-s001.xls-Table_S1-Unnamed_5
Caption: Supplemental Digital Content
Genes (15): KRAS, RAF1, SRC, PDGFRA, MSH2, HRAS, AR, CDH1, NOTCH2, ERBB4, BRAF, CTNNB1, FGFR3, SLIT2, UGT1A1

Column: medi-100-e27130-s001.xls-Table_S1-Unnamed_6
Caption: Supplemental Digital Content
Genes (15): LRP1B, PDGFRB, BRCA1, ERRFI1, CYP2C19, SMAD2, IDH1, MSH6, FLT1, VEGFA, RB1, STK11, CDK12, NOTCH3, ARAF

Column: medi-100-e27130-s001.xls-Table_S1-Unnamed_7
Caption: Supplemental Digital Content
Genes (15): CYP2D6, FLT3, IDH2, PIK3CA, CDK4, RBM10, MTOR, ESR1, ARID1A, VHL, BRCA2, MAP2K1, SMAD3, TBX3, NRAS

Column: medi-100-e27130-s001.xls-Table_S1-Unnamed_8
Caption: Supplemental Digital Content
Genes (15): ARID2, ZNF217, FLT4, MAP2K2, PIK3R1, MYC, EZH2, TCF7L2, IRS2, DDR2, BRIP1, RET, NRG1, CDK6, SMAD4

Column: medi-100-e27130-s001.xls-Table_S1-Unnamed_9
Caption: Supplemental Digital Content
Genes (15): RICTOR, ZNF703, TERT, GATA3, NRG3, ATM, SMARCA2, CDKN1B, DPYD, JAK2, MYCL, PREX2, EMSY, MAP2K4, FAM135B

Column: medi-100-e27130-s002.xls-Table_S2-Table_S2_The_association_between_two_Genotypes_in_high_alterative_genes_and_effiicacy_of_BV-based_therapy_in_Chinese_OC_cohort
Caption: Supplemental Digital Content
Genes (7): EGFR, MET, KRAS, ERBB2, PIK3CA, MYC, TP53
